Paper: PMC4671692 (part 1 of 3)
Source: Rummagene, which extracts columns of genes from supplementary tables. Genes are given as human symbols even where the study used another organism, and not in the table's order.

Column: pone.0144155.s002.xlsx-Sheet1-Unnamed_3
Caption: in the genic regions among primate lineages based on interspecies comparisons [42, 47–56] ( **S1 Table**)  Lists of genes used for all of the analyses described.(XLSX)  Click here for additional data file
Genes (919): GFRA1, TLL2, FHOD1, CIAO2B, GLG1, WNT2B, SLC49A3, CLK3, LZTS1, HUS1B, PLD1, C2CD5, OR5AR1, CLDN11, APOL1, FLT3LG, TFF2, RPL13A, SMG9, EFHD2, DSG3, MAGEB17, STAMBPL1, TYW3, ZNF615, UBE2W, GJD4, PRXL2C, CD244, NHLRC4, FAM86B2, CLMP, APAF1, MAU2, MEA1, MRTFB, IBTK, DEFA5, CCN2, CLEC4A, SLC6A5, PCNT, ZNF365, ARHGEF2, AGL, MYBPH, CEMP1, ASTN2, SSC5D, MARCO, XKR6, MYLIP, SUGCT, CES1, ISM1, PCDHA11, PCDHA13, CEL, SAMHD1, RFPL3, ZNF595, USHBP1, CNEP1R1, CHRNA1, RIPK1, APOC1, BSG, GOLGA8F, FNDC8, GGN, INSM1, XRN1, CEACAM3, CD300A, ZBED6, CD55, CXCR4, POLE2, KRTAP15-1, ZFYVE19, MUC17, RAVER2, KRTAP10-5, FEV, ITGA2, TMEM175, MLKL, OAS1, TOE1, UGT2B10, KRTAP1-1, BSDC1, LRRIQ3, BIN2, LAIR2, CACNA1D, OR51D1, USP33, ZC2HC1C, TTBK1, PIWIL1, SLX1B, UTP3, MOGAT1, SPAG5, GPBP1, NFIB, ZGRF1, TARM1, ZSCAN4, A1CF, NPPB, TRIM31, LCE3C, ADGRE3, ITGB1, OR1G1, SLC45A4, CPOX, RXFP3, MGAT5B, AGO3, SLC20A2, SCP2D1, RALYL, SLC28A3, TLE6, PARP3, FRMD4B, PTH1R, SPIN1, OR6C2, MIGA1, WFIKKN1, SLC23A1, FMNL2, MT1A, INHA, P4HA3, TTC9C, MAPK8IP2, HYOU1, DYNC2LI1, RBMXL3, NOA1, SLC25A2, TCOF1, MRPL2, CASP10, PTPRK, UNC13D, ZNF563, BCL2L12, FAM3B, WASF1, SPRR2E, CCDC27, IL25, TTC31, KCNH3, DENND3, KCNJ6, TOR1A, HELZ2, ADM2, CIBAR2, CCDC82, VSIG8, TLR6, DEFB112, PRORP, ANKDD1B, AMTN, FTSJ3, UBL7, BMP5, THAP1, PDPK1, MUCL1, SUN2, PIGR, PLA2G2C, CYB5R3, TFAP2E, DACH1, ZNF431, TLR9, VCP, REC8, HPS3, CASC3, GPA33, SRF, TF, TBC1D2, NR2C1, MRGPRX4, GLB1L2, RNF40, GPS2, SACK1A, ICAM1, TENM4, GMCL1, DTX3L, SCN11A, TMPRSS9, STXBP2, TRIM6-TRIM34, CHAF1B, FSTL5, ELAPOR2, FAS, FCER1G, ADCYAP1, FAR2, AADACL3, AGO1, ALDH16A1, IL13, AKAP12, APOL3, PRG2, SMR3A, TBC1D24, CCDC50, SLC16A10, PLIN4, TTBK2, CHST5, PNPLA2, ZNF785, ENTHD1, CDK20, SPRR2F, TREM1, KCNAB1, DEFB114, CCIN, SCAF1, ZNF782, ADAT2, KIF26B, RGPD6, SMYD2, TSPAN8, RB1CC1, NKAPL, DMRT3, OR2F2, ONECUT3, MEF2D, RFX2, SPEM1, KPTN, PURG, NRBP2, HEATR6, ARNT2, EGFL6, DTNB, TPSAB1, NDUFC2, CEP295, ZNF433, GRAPL, SLC61A1, CRYGN, QKI, OOEP, ACVR2A, PLG, PTPN3, POM121L2, CNDP2, ADPRM, LILRA5, FRYL, ZNF493, CERT1, CFH, VSIG10, YJEFN3, GCNT2, AGPAT3, ITGA3, TM4SF4, ODAD3, CES3, PIH1D1, PLEKHB2, PCNX3, CTSG, REPIN1, CUL7, NPTXR, GAL3ST2, ARL2, ISCA2, KRTAP12-3, FCRL5, TXLNB, UTS2, ATP6V0C, GML, MYH7, PRRG2, TAFA2, MAGEF1, SFXN4, TSSK3, ALS2CL, KRTAP4-3, MAGEB1, SLC6A16, DEFB110, STK31, CES4A, PTPRC, GPR39, CGN, POTEI, NUP62, GTF3C6, AKAP4, TLE4, IL12B, ESF1, PIP, SLF2, AKR1B15, POTEG, ITFG1, TMEM237, MYH8, NDUFA10, PGLYRP1, HLA-DQA1, EMP1, IFNA14, AP5Z1, RHBDD3, SLC5A1, PDLIM3, TFAM, TMEM176B, TMEM44, MCTS2, EPB41, MUC2, MBL2, LRPPRC, HTRA4, AKAP11, KDM1A, TMEM117, HYAL3, HSD17B2, CLMN, TWIST1, CDK5RAP2, MYBPC1, CD300C, AKAP10, STRAP, ZNF614, FAM111B, TENT5D, IGSF1, MRPS15, KRTAP5-4, PRM1, FCRL3, CD58, ZFX, ABCB1, VAMP5, DMBX1, EVI5L, FOXJ2, ITGB2, ACACB, GTPBP2, SERPINA10, KIAA0319L, CNIH4, NUP153, HLA-G, OR2T10, MARCHF3, EMP2, TGOLN2, OR2G2, CRPPA, AQP3, MCRS1, BARX2, HLA-B, ZNF141, OR6K6, TMEM176A, PDILT, HERC4, SEC14L1, NVL, MREG, CEACAM1, PKMYT1, MTFR1L, SFPQ, TTYH1, TMEM54, LILRB4, HECTD2, KCNJ11, SEPHS2, CASP5, SLC22A8, ANGEL1, MRPL39, IZUMO1, ADAM32, MAP3K6, FUBP1, CEP290, PCGF1, SORBS2, ZNF280C, PLBD1, CD46, COL4A6, MRPS9, ZNF496, AMDHD2, LPA, ARMC9, FBXL18, CNNM2, LRRK1, ALS2, MUC21, ZDHHC4, NUP88, RSPO1, CSTF2T, ARID3B, SYNC, BBS12, PIGX, TAS2R16, PPFIBP2, DAXX, SLC32A1, DNASE2, GOLGA8G, DHDH, SULT1C3, KLC4, COL4A4, NDUFB4, PARP15, MEGF6, RNASEL, NRG3, TMEM43, NEXN, HAP1, DMAC2L, PRMT1, CASP12, CEP250, COL25A1, COG6, GDA, B3GNT3, CLIC3, HACL1, OPN1SW, FAM9C, PRIM2, USP50, LARP4, ZNF480, LRRK2, THSD7B, IGF1R, FRMD7, NEB, KIF2B, MNT, NT5C2, MAGEB6, OXA1L, KRTAP19-1, PAQR6, COL4A5, CD72, DYNAP, COX20, DRC3, CD1E, ZSCAN2, KRTAP4-4, IFT74, DNAH12, CEP164, MORN3, SPTA1, HPS1, CCM2L, SCAMP2, PARVB, IRF3, ZNF80, TACC2, ZNF611, MAGEB5, THADA, CRNN, PARPBP, MEIG1, TARS2, SERPINA3, CFB, POLK, KRT8, PIGQ, CPSF4L, TMEM232, TMEM87A, PKD1, ACOT13, S1PR5, NKG7, TNFRSF10B, OR13D1, EFHC2, TPRKB, PSMB2, CYP2C8, CATSPERG, TMC1, GARIN2, HOXB6, TRAPPC9, IL3RA, SMR3B, MAML1, APOL2, ZDHHC13, C2CD2, SLC26A3, EDC3, C5AR2, EIF2AK2, FAM149B1, RCN3, MTIF2, FETUB, SPRR2B, CC2D1A, LHX9, SMIM23, ITPRID1, SMC1B, ADRA1A, ARHGEF6, NKX2-1, MAD1L1, HTR3D, ZKSCAN4, MRPS5, SIGLEC14, RNF144A, LVRN, IVL, GP2, ADCY10, OPRL1, CENPE, APOD, ADAM19, ZNF510, OR9I1, TMEM126A, FAM184A, PACC1, SPINK5, CLCA4, POLH, CYBB, GOLGA4, OSBPL3, LRRC37B, ELOVL5, NDUFS5, BET1L, LRP1, FBXO39, YBX2, APOBEC3H, PAGR1, PPM1N, SULT1A4, CHST13, NUDT21, CCDC160, LETM1, TMEM161A, ARID2, SLFN5, CRISP1, SLAMF6, CUL9, ZNF197, MMRN2, PLA2G2A, USO1, KIF19, RAPGEF2, CEP95, ZC3HAV1, STATH, CRYBA2, MMP8, TM4SF1, WDFY2, BCL2L14, SLIRP, FAM47E-STBD1, FBXO44, KRTAP4-5, MS4A12, DNAI1, FASTKD4, EPO, FAM186B, KRTAP5-8, CCDC142, IFNAR2, SERHL2, MYH2, DYNLRB1, ARL2BP, FSCN2, FXYD2, INPP5D, TNNT2, MRPS2, TMEM121, RFX5, COG8, CREM, ATL1, NLRP1, NOSIP, SMG6, SIRAL2, HSF5, RUSC2, SRP54, STK32B, PDE1B, SLC6A18, MS4A3, CD151, CD96, RAB27B, DUSP7, CDON, C5, FCGRT, EDN1, SIGLEC9, SLC44A5, CIB1, KCNV2, PAPPA, MAGEC1, IRF9, GJB7, LEP, MINDY3, TMEM131L, SLC6A19, NDUFS2, SEC31B, UBP1, CIMIP2A, OR52N4, HMGCR, KIAA0753, BANF2, PCBP4, ZMYM4, AUTS2, CRB1, AICDA, PRPF40B, LRRC24, PPP1R1C, NEURL2, CD1C, AKAP13, LCE3B, ITPRID2, SYBU, ZNF594, WHRN, TAS2R10, FBF1, CSF1, TOGARAM2, MPP3, ANKZF1, ZNF91, XPO7, MS4A15, MYOM1, ACAD10, FOLR1, RSRP1, KRTAP13-1, PTPRD, MGAT4D, BTG3, PNLIP, SIX6, XPO5, ROBO1, RRAS, RGPD5, DMP1, SPMIP9, SMCR8, SLC27A4, OR51M1, OR5F1, LTF, USP2, GZMA, TMEM225, ABCA9, GRIP2, DMKN, OPN4, FAM131A, LAT2, SAGE1, NT5C1B, DEFB109B, IL5, MS4A4E, ZMYND15, DEFB124, NCDN, RMDN2, RNASE3, EGF, TRIM67, EVPL, NECAB1, RNF19B, COBL, MALL, STRN3, MAGEC2, LILRA2, APOL4, ACVRL1, ABLIM3, EFCAB6, PPP1R13L, IL18RAP, VCPKMT, SMU1, MACROD2, RBFOX2, ABTB2, FGA, DYNC2I2, TTC19, DHX35, BPI, DDX60, WNT10A, RPS11, AGO4, KCNS1, FN1, GZMH, TEX19, UBE3D, TLR1, MYO18B, GUCY1B1, KREMEN2, LRCH3, LOXL2, AHSG, ZNF76, CSNK1G2, OLAH, FSCN3, DNASE2B, SEMA4C, ZBTB38, GPS1, CEACAM5, SRRM5, ZNF20, FAM111A, FPR2, CCDC14, PRR12, LBX2, CDK5R2, LHFPL5, TFEB, DEFB113, LAMP3, ACSS3, C2CD3, TVP23A, RORA, COL4A3, LMTK1, HERC2, OR2T12, EPN3, SCML1, NFASC, ZNF467, CGAS, TAS1R1, PUF60, ZNF25, PCSK7, OAT, LNPEP, TRIM66, MTR, PCDHGA1, RRP36, AGRN, TLR10, SF1, RTF2, HACD2, LTV1, MARCKSL1, TGM3, APOBEC3G, NOS1, RAD51AP2, RNF217, CDC42, CCDC78, CLEC12A, TMEM82, NBPF4, SRSF2, ANKRD31, KRTAP5-9, NDUFB2, TUBGCP2, FAM53A, FURIN, TRIM51, CCDC171, ADGRA1, CES2, DRD5, MEAK7, WBP2, PPP2R1B, RHAG, SLFN13, FOXI1, NDUFS3, TBL1XR1, SLC19A1, TMEM177, ZNRF2, APOBEC3B, PAN3, TRMT10C, CARS2, CCDC42, SIGLEC6, ABCA7, ARL15, MTG2, KRTAP10-6, CCND2, PHYHD1, HHLA1, MAST4, CHPT1, RET, EGFL8, TRIM47, PKHD1, CFAP58, TMEM207, PTK7, RAD21L1, RABL3, BOLA2, KLHDC3, CGA, IRAK1, DNAH2, TMEM31, EPB42, FNBP1, PNPLA7, AP3B2, EVC2

Column: pone.0144155.s002.xlsx-Sheet1-Unnamed_5
Genes (2205): MAS1L, PSMB10, ITPR1, HSPA1L, STARD3NL, STRBP, CLEC12A, IQCJ, ZCCHC14, PNPLA6, CEP43, TEKT2, MCC, SYT4, LTB, GPSM3, GRSF1, LUC7L2, PROCR, LAS1L, GPR149, DPY19L2, OR2L8, EPB41L4B, PARD6A, KRABD5, MSANTD4, SENP8, FAM76A, PFKP, SLC9A9, SFPQ, LIMCH1, PLEKHG4, APC, DUSP10, SS18, PRKDC, MCM9, EXOC4, RGS9, ANP32A, LIPF, CENPN, ATP6V0D2, RPS20, XRN2, CNTNAP2, OR8J3, STAU1, HS6ST3, CA4, PTPRN2, PRRG1, SLC44A4, CKLF, CES2, SDC2, CLDN8, TBC1D5, MRPL53, TMOD3, CRIP3, AGO4, SLC25A21, NR6A1, RPS3A, ADGRG2, DCC, CLOCK, ERCC8, SMARCA2, PROX1, PRRT1, GRIK1, DCX, RGL1, H1-2, MRPS18A, RPA3, EHF, RBMS3, IQCH, SLC7A6OS, KRTAP6-2, NOL3, BCL2L10, CDC45, SLITRK1, GTF3C3, TRIM23, IL36G, PPIP5K1, DOCK4, CHST10, PSG2, TMEM106A, RNF170, NRG1, LAMC1, SASS6, MASTL, HIGD2B, LAMC2, SMURF2, SPRR4, STXBP2, ARHGEF9, MYOZ1, MYO1E, LTA, GSAP, ZHX3, SLC35A5, DDX10, PHF20, WNT7B, NAA30, CCDC68, HSF4, MSN, CNTROB, PLA2G15, RGS3, LANCL3, YME1L1, LRRTM1, CAST, H2AC16, CCNP, ATP5MF, LY6G5B, MRPS18B, OR5H1, PLCL1, PINX1, UBE2D2, SMG7, SCOC, OSBPL8, PSG3, PSMD1, CCDC152, DNAJA3, LIN28B, SLC30A9, HMOX2, ZCCHC4, DTNA, TSLP, FNTA, EDC3, IPMK, VEGFC, SCP2, PKHD1, CYP3A43, PEAK1, PRR3, CABYR, CYP4B1, TPRG1, KCND2, ZBTB20, SPTSSB, DNAH5, EIF4ENIF1, FOLH1, BIRC7, ARHGAP15, SLC22A23, WLS, CANT1, SCD5, PATL1, MATCAP1, C1QTNF3, IQCF1, CYP2C18, HEXA, NEU1, AUP1, ADCY3, RBM39, SLC22A12, DLG5, NKAPL, CYBB, CCNT2, LOXL3, CDC42SE2, CRELD2, TMEM42, NXNL2, NAA38, CHD3, ITIH5, NCOR2, BCAR3, CHCHD1, OCA2, APBB1IP, OR5L2, RNF8, FYB1, TRIM31, TP53BP1, DNAH12, FOXM1, MRPL48, FRMD4B, HLA-DPA1, RECQL, HIPK2, TSPAN32, MAP3K19, H1-5, SLC5A4, ATP1A1, HDAC9, H3C12, ZEB1, SOX8, ING5, FMR1NB, RELN, DPYD, ZDHHC1, RAB27B, SLC35B4, PAG1, ZNF257, KLF8, OR10C1, RGPD8, ERGIC3, ZBTB24, OIP5, OR6V1, MRPS11, PCLO, TELO2, PHF14, AIF1, OSBPL1A, TLR1, SLC24A3, PSG11, SGCD, RNF24, USP32, AUTS2, OR12D3, CUL2, C2orf66, INPP4B, CCL5, TMEM45A, LSM2, SPIN1, SNTG1, DNAJC1, CEP350, WDR3, COLEC12, KLF12, EPYC, OR14J1, HLA-DPB1, LST1, PTCD1, LRTOMT, ANKRD30B, OR8D2, TTC31, PGBD2, NBPF20, MAP4K2, APCDD1, GPANK1, AFG2A, PCGF1, PDHA2, TUBB, MTR, CASP12, PPIB, PCP2, GSTCD, IFT22, ZC2HC1A, TMC1, ORMDL1, RHOJ, KRTAP19-7, C1QTNF1, ZDHHC13, MYO3B, ADAMTS20, DRG1, RPAIN, GRIK3, ZBED4, TRIM49, PLCB4, MRPL3, TAF15, USP35, PLD1, COG5, CMTM3, LUZP1, PCTP, C1GALT1, DEFB108B, KIF23, DPEP3, RRAD, SLC4A4, XAB2, VPS13B, GFOD2, C9, PSMC4, GULP1, TUBA3C, PHLDA3, HNRNPA3, SMPD2, TGM2, ZDHHC12, DDI2, NFATC2, MAP1A, ZNF804B, DENND4A, BRCA1, ADAM21, KLHDC3, AGBL1, SNRK, OR1L4, PLEKHA5, ZNF697, HTR1D, GHITM, HSPA12B, RPL41, MICAL1, QSOX1, PISD, NBPF15, GBE1, ZCCHC17, PLAG1, EPB41L3, SEC24C, HMCN1, PDGFRL, MAPT, FBXL8, MSS51, CARD16, PLEKHA6, TMEM170B, DSTYK, IER3, SLC25A36, TRDN, TOP3B, STRN3, KLHL24, LY6G6C, CATSPER2, GALNT11, OR7G3, MRPS28, FRMD5, LCE1C, WDR36, PSMB8, WDR54, ATP6V0D1, CXCL17, INO80B, INTS11, ZNF710, MEA1, ZNF546, FTMT, DYNC2H1, ZSCAN16, RUNDC3B, OR10V1, CLN5, TRIM26, RPP21, COL8A1, BCHE, PTPRM, MICB, RBFOX1, WDR19, TRIM42, POLK, SLC2A13, CREM, PRB1, CLIC1, CASP5, MYRIP, NRIP2, IL1A, SIDT1, FAM114A1, STIL, NAE1, TAF3, ADAMTS3, STRC, ELAPOR1, GFOD1, PRDM16, SMPD3, OR8B4, KRTAP21-2, HMG20A, MC5R, PMS1, THTPA, CLGN, PAK3, LCE1B, URM1, NUB1, DCTN4, TRIM58, MARK1, SEC22B, BOC, AIG1, PDCL2, BBS4, DNM1, FBXL13, USP25, ASB17, PDAP1, MTRF1, MRPL38, TRPV5, EIF2S1, COG1, CUX2, SDAD1, CXCL9, DNAH7, BTNL8, HTRA2, SPAG17, KIF2A, CDC42BPG, ACVR1C, UFD1, GALNT13, PODN, RBBP8, CBFB, IRGM, HAAO, TICAM2, CNEP1R1, OR5H6, DENND1A, RAB43, PRKG2, GSR, POLD4, PAQR3, POLH, PTGES2, TRIM10, ZSCAN23, CLCN7, AS3MT, CD164, SORD, GATM, KLHL32, ZNF92, PRPF39, MRGPRX2, OR2A12, PSG8, MAPK8IP3, MTHFD2, COPB2, GATAD2A, CPED1, TAP1, WDR88, ADPRS, USP43, SCNN1D, NDUFB3, PLA2G12A, ZNF85, NDUFB10, ZRANB2, CRMP1, TBC1D15, CEP152, VOPP1, DNAJB6, RRH, PPP1R10, CNFN, APOBEC4, CRAMP1, SLC12A4, FSIP1, TMEM33, SERPINB7, C4A, ARHGEF18, MICALL2, LBX2, RPLP1, IL18RAP, PNLIPRP1, SPIN2A, NPAS3, ABCF1, RHO, PKDREJ, NGLY1, MPHOSPH6, PPEF2, LCAT, ADH6, GPR75, SFI1, DLGAP3, MUC7, PPP2R5E, PSMB9, NME7, RB1, SNX25, HECW2, UGT2A3, PIP, ANKAR, SP4, IMMP2L, CDKN2C, TRAF6, ASTN2, RNF207, TMX4, CES4A, ZNF358, PSD3, TMED6, PAK1IP1, IQCF5, COL6A6, RPS6KA2, DGKI, SCRN1, TLX2, HSD17B2, APC2, VPS4A, MAMDC2, FIG4, TGM4, JAK1, DHX33, DPEP2, TCP11L1, OR2L3, GABRG3, MRPS16, HGF, CHORDC1, FNDC1, MRGPRX1, RALB, SFXN5, VCPIP1, ACYP2, MRPL40, PDIA3, GRM5, UBE2E3, UNC5A, FGF1, ELAVL4, TRIM47, COQ4, SPINK6, EDNRA, CENPT, CYP4X1, AGO3, NHLRC3, SCML4, CTXN2, SV2B, SLAIN1, LUZP2, OR2B6, LCT, PNLIPRP3, TRPM7, TAF11, CSMD3, SPINK9, SCHIP1, NKAIN2, TYR, HSD17B7, FERD3L, MYEF2, CEP57L1, SV2C, STK32B, LRRFIP1, PRELID2, NGDN, IER5L, IL36A, RAD50, ZMYM4, TMED7, GPR151, TRPC6, GPATCH1, FOXP1, NAT8, CYB5A, CLEC12B, GPR65, RAB2A, DUSP22, CRIP1, FBN1, LHFPL6, TPPP3, SRPK2, UCP2, KIF27, PRB2, SPRR1A, DOK5, TMEM165, HOXB2, TSPAN12, FBXL7, ZNF407, IGFALS, SLCO6A1, BRD1, GARIN2, YTHDF1, NCEH1, SCAMP5, ACAP3, GAREM1, OSBP, H4C13, POPDC3, NMD3, WBP4, PDE1C, COL6A5, ZNF846, PROSER1, SNAPC1, HSD11B2, KANK1, CEP112, C2, ARPC1A, IL4, ELL3, AVPR1A, ZBTB12, ANAPC15, FAHD1, LRP2BP, MAPK1, EDC4, POFUT4, XKR9, PPP3CB, EARS2, PSG4, NAPG, CCDC178, COL25A1, HYPK, ERRFI1, FGR, COPS5, CRHR1, TMEM204, MTARC2, CERT1, RRP9, CEP55, GRHL2, WWP1, GC, RASGRP4, RTTN, MYO9A, KLHL28, SLC3A1, MGAT5, CTDSPL2, SNX31, LRRC9, OR5C1, HDDC3, GOLM1, RRAGB, CD84, PPP3R1, ECHDC2, ANKRD1, NAALADL2, ADH4, NUP88, DDAH2, LY6G5C, BNC2, PLOD2, BUD31, SLC18A2, UBN1, SYNPO2L, LEPROTL1, AGBL4, SRFBP1, MOB1B, SERINC4, UNC45A, CAMSAP3, ARPC5, H2BC17, GRK2, SLC8A1, PNLIPRP2, CHRNA6, SOCS6, ANKFN1, CCDC74A, PMCH, H1-8, PDLIM3, RAB8B, TTC22, SYCE1, MTHFD2L, RPL22, LGALS3BP, IGF2BP2, NR1H4, PRKN, PTPN9, MYO5C, DHCR24, RFPL2, CFAP70, SUCLG1, TMCC1, PRLH, OR12D2, AGPAT1, LACTB2, CFAP52, MOS, KRTAP23-1, CACNB4, ZC3H12B, PYGM, SEMA6D, OXSM, ARFGEF3, ZNF510, HMSD, PPIG, DTWD1, TMOD2, ZNF267, SLC4A10, CUX1, ST6GALNAC5, ITM2B, EIF2S3, OR5K3, SEH1L, DPM1, AMBN, ASPH, TMEM212, ZNF394, NDUFAF2, H2BC15, KANSL1, OR8I2, SLC4A5, RAG1, EMB, LCOR, CDC40, CPT2, KBTBD6, UBFD1, DNAJC12, GTF3C6, OR5F1, GMFG, EPS8, FBXL17, GANC, DYNC1LI2, BPHL, APOC4, CLSPN, HEATR3, FAM13C, PAFAH1B2, CCNDBP1, DUOXA2, VARS1, RNASET2, TFCP2L1, ACVR1, NSG1, MMS22L, ADGRV1, SCAPER, SPINK5, TFAP2E, KEL, SYNE2, TNF, COL8A2, LY6G6F, RNF111, TRAPPC3, RANBP10, MRPL39, MBOAT4, SPR, ADI1, ELFN1, AGPS, TEAD4, HLA-DRB1, DYNLT3, BRD10, VWA3A, CLDN5, MEGF9, ZNF566, NECTIN3, OR2A2, KDR, EIF3H, MLLT3, DNAH14, TMEM81, SLC24A5, RRS1, PIP4K2A, ZSCAN26, PDE4B, ARMC3, STK17B, BLNK, TLL1, SEC31A, TLR6, MCCD1, GOLGA8G, MOGS, CLEC9A, GLYR1, CEACAM1, EME2, OSGEPL1, PEX11G, NKX2-2, TUSC3, ALMS1, FCRL3, ZNF563, LAMA2, CLVS1, SERPINB11, SERF2, CCSER1, DYNC2I2, IQGAP1, CCDC150, ANKRA2, TTC9B, OR8K5, COX4I1, PABPC4L, APBA2, DCK, MUC15, NFIB, CCDC18, FBXO2, CAPN6, GTF2B, TAP2, ZNF165, TFG, ANO2, DNAJC9, NKX3-2, KCNMB2, CCNI2, P2RY6, ZWINT, AGAP5, MYL2, CNTLN, NCR3, MOCS3, SLC24A1, WASHC3, ACMSD, NME3, RAB3GAP1, DUOXA1, CDC42EP4, ABHD16A, MON2, ZC3H6, GRAMD2A, TRMU, WNT2B, HLA-A, ZNF492, HEPH, RAPGEF6, GNMT, PCDH15, KRTAP10-7, SPINK14, ESPN, DACH1, GRM8, FANCD2, COL6A3, DLG2, RXRA, OR8D1, PRB4, KRTAP7-1, KCTD19, EXOC3L1, LCMT2, CSTF3, NUMA1, PHETA1, ZNF260, TCL1A, EXOC6B, APPBP2, ZKSCAN4, GCG, KIAA0319L, FBN2, ANKRD13D, JAZF1, SMC5, SLC25A25, PPP2CB, TNNI1, ZKSCAN5, FBXO22, PKN2, NUP37, KHDRBS2, CACHD1, PTGFRN, QTMAN, IL5, SCG2, TCERG1, SPINK13, ANKRD44, KCNK2, PIM1, ATAD1, SMURF1, GYPB, CD200R1L, FAM184A, PGBD1, UBE3D, LANCL2, PARD6B, KLHL15, CNOT2, SLC28A3, ZNF737, CA7, CAPN3, ADAMTS19, VAPB, MRPS34, HACD2, NRXN2, TOGARAM1, CDH10, ANKS1A, NELL1, DCDC1, CDK19, LAMP3, GLI2, AAGAB, LMF1, HERC1, SLC5A2, PTBP3, AUH, RAI14, STX18, SPATA16, NFATC3, H4C12, APIP, MTFR2, KRTAP11-1, PPIL6, RYBP, MFSD6, KITLG, OPLAH, POPDC1, EGFR, PIGG, TMEFF2, PILRA, TTYH2, STX8, CMTM4, LONRF1, SLC17A8, WDR70, CYP3A5, ANTXR2, EXOC5, PRMT9, ARHGAP10, IFT57, ZSCAN29, PAWR, BCAS4, HOXB3, CDH1, TADA2A, RUFY3, TAGAP, ZNF280D, FAM86B2, PSMB2, CSK, ADAM12, OR5K2, NOD1, BBS9, CCDC25, HSPA12A, MLPH, CYP3A7, SESTD1, NDST2, DERPC, PNRC1, UNK, WBP1, ATG3, SLC26A5, HAS3, CMPK1, MMP28, ZSCAN25, ANXA3, NPY1R, RPL3L, MFHAS1, ARHGAP26, STT3B, GLCE, PDF, MED13, MIB2, ENPP3, NEB, KRTAP13-2, VWA5B1, HLA-DOB, DNA2, KIAA1755, PRKAG3, RIPOR1, HIBCH, LRRIQ1, SLC22A11, ZFP90, UTP3, GCA, UNC5D, ZRANB3, CENPE, DDX28, CDK5RAP2, RFX5, SERPINB8, TTLL5, NAV2, ST8SIA6, SNX7, RASGRP2, CXCL10, SLC27A6, TMEM100, PREP, VCF1, ZNF789, GTPBP2, TNIP3, CPSF4L, MUTYH, HSPA1B, UGT2B10, DOCK8, SCLT1, AGMAT, COPS2, H2AC15, SLC44A1, PPM1F, ZSWIM8, SLC4A7, TNIP1, PIGN, ECD, TGM5, RAB28, CYP39A1, CCNG2, SACK1B, DDO, KLF3, LRRTM4, CKMT1A, ZKSCAN3, PDHX, ANKRD37, APLP2, LRRC7, SSH3, SFSWAP, TRAPPC1, MAP7D1, CCDC110, CPE, KBTBD7, PTPN13, TPH2, AKR1D1, TXNDC16, AFG2B, OR9A2, TIAM1, EHMT2, WHR1, TRIM40, CXCR4, NRSN1, ING3, RTKN, TBX2, PPM1L, BEND4, DUSP11, APTX, TDP1, ROGDI, SPG11, ATXN2, BTNL2, ACSM2B, CFC1B, OR5H15, ABCA1, DCP2, TUBGCP4, ARHGEF38, THBS1, CPSF4, CDH2, SAMD4B, DXO, XPO5, CCDC80, HERC2, CA5A, OR5I1, KRTAP20-4, ADAMTS6, ALDH6A1, MAP4K3, CCDC138, GNA14, WWOX, PPP2R2B, SPAG6, GNB5, MAPK10, HTR2B, DNAH6, ITGA7, INSR, AP4E1, RYR1, SNTB2, OR8H2, PPP1R11, CHTF8, CMTM2, STING1, GOLGA6B, H3C11, SGK3, COL26A1, EPHB1, PDHA1, MAGI1, PBK, PI15, H3C3, PARP6, MMP16, HEATR1, CASP1, GDAP2, METTL24, ATF2, KRTAP22-1, ZDHHC3, FSHB, LIMS3, PGAP1, PAIP2, PIP5KL1, KHDC1, XTBD1, DPH6, SRSF11, ALDH1A3, IFT122, UGT8, ATMIN, UFM1, TNPO1, IFT70A, CTNNA3, GRIK2, RFC3, KRTAP13-1, NAALAD2, YJEFN3, BAG6, COMMD10, MORN3, ID2, DQX1, CLCF1, PPA2, OXER1, ESRP2, SERINC2, MICAL2, POU5F1, OSBPL10, ATF6B, FARS2, MAPKAPK3, OLFML2B, SDR42E1, SH2B3, HLA-G, ATPAF1, TMEM184C, EMX1, SEC24B, TCF7, MMP17, EEIG1, R3HDM1, ACSL6, DARS1, FLOT1, ALK, DENND2B, GOLGA2, SBF2, TEFM, ROMO1, KRTAP21-1, SPAG16, SF1, MFSD2A, AASDHPPT, TTBK1, PXK, HNMT, GRK3, CALB1, GHR, TPD52, LRP1B, LAMB4, ADAP2, NECAB1, TGM7, CHN2, CELF6, AKT2, VGLL4, OLFM3, BAGE, CDC14B, CSRP1, TRIM39, UNC13D, RFX7, CYP2E1, KRTAP20-3, TTC39C, KIF3A, PCNX4, PALS1, FBXL3, NPNT, LYZ, ITFG2, ACTN2, HLA-DQB2, IL18R1, DPP10, POSTN, UBE2V2, LRP11, SORCS3, UBR1, CYB5B, SERPINB2, TPK1, AGL, ROBO1, DCTN1, OR8B8, GKN1, PPP2R5D, SPICE1, MED25, FKBPL, KERA, ZNF655, CAMK2G, TMEM202, SYNJ2BP, LRP3, MTA1, PPFIA2, TNXB, CIZ1, ZNF99, DBF4, L3MBTL4, NEBL, CTNND2, TMEM232, PDE7B, ANTXR1, PAM, RPIA, ZNF317, KIAA1217, ZC3H8, ALG12, CTCF, LRBA, RAB17, LRGUK, MYO1B, TPTE2, DRD5, FABP3, POLR3E, EEFSEC, ZNF721, USP54, HAO1, HMGCR, PKM, MBD4, PPT2, BOD1L1, RBM44, RABEP1, DNTT, HLA-DQA1, COL28A1, MSH4, BLTP3A, THSD7B, GPX3, TMEM117, DAPK1, KYNU, ATF7, NOS1AP, PEX6, NOTCH2, CDC50B, GMFB, SGIP1, GKAP1, RBPMS, POLG2, RHPN2, MRPL23, UQCRC2, SELENBP1, CYP21A2, COL20A1, MDGA2, EEF2K, CSNK2B, LPP, ADHFE1, PPARA, ZSCAN9, RNF39, CCNY, ELMO1, LRRC1, OTOG, YEATS2, PRKCH, LMNTD1, WBP2, PSG1, GNL1, ACOT7, CTNNAL1, SFRP1, ZFHX2, H4C11, RASGEF1B, WDR76, KRTAP20-1, CXCL6, PECAM1, PSMB4, TRADD, GOLM2, COL5A2, CDH3, POU1F1, WASF1, KLRG2, SLC39A10, CLPTM1, MAPK6, SLC27A4, RTN1, VWA5A, FMO2, ZNF780A, SYT7, HFE, OR5K1, DOK1, ZMYM6, CNTN6, FAN1, AGER, AGRP, RBBP5, PBX2, CLSTN2, NPFFR2, AHDC1, LEPR, DPM2, ANAPC4, RFX3, NRN1L, C4B, TJP1, CLK3, PDP2, CTNNA2, SLC9C1, PAQR5, WTIP, EGFL8, EMC8, MRC1, STOML3, HSPA1A, ADGRD1, DHX16, LYZL6, PAPPA2, ZDHHC14, CLASP1, MGAT5B, KMT2C, CHRNB3, CELSR1, PM20D2, POTEB, IGH, LRRN1, CRAT, OR10AG1, ATF6, CAB39, KRTAP6-3, LRRN3, FYN, NKX6-1, ELL2, OR5AS1, CDAN1, SKIC2, ZNRF2, MAP3K10, CD2AP, TMEM163, SLC25A46, TNS1, DEPDC7, NSMCE3, CPNE4, MCOLN1, TSNAXIP1, TMEM106B, MAP3K15, LGALS8, PTER, TBX4, OR5K4, ZFX, COG7, DOK6, IFI6, H2BC14, EDNRB, COL21A1, SLC40A1, PARP3, CNTNAP3, TRPV6, CRISP3, CTTNBP2, ATP6V1G2, ZCWPW1, OR1L6, SNRPC, IFT56, KIF20B, CYB5D2, NELFE, PSAT1, STX12, MALL, CDH16, TMEM87A, GABBR1, NEK7, CKMT1B, ANK2, NUGGC, AHI1, OR7G1, COG8, SYBU, PTOV1, ZNF121, NIP7, IL17REL, PSKH1, MYO5B, ASNSD1, CES3, WDR27, VPS50, ZPLD1, OR8G1, LIMS2, LIN52, ZNF300, YEATS4, SMG1, IPO11, RFLNA, FAM149B1, ZNF44, DUOX2, PYDC2, BEAN1, EIF3J, ERI3, POLN, OAF, CTTNBP2NL, ZXDA, PAPSS2, IL33R, TVP23A, GPR63, SRD5A3, MSH5, PXDNL, CDH12, C18orf63, AQP10, LRIG2, FCRL2, ZSCAN31, MDC1, SEC61G, CARMIL2, TRHDE, PTPRK, GGA2, DLGAP5, LMAN1L, PIM3, GFRA1, COMMD3, SH2D1B, OR8B3, TTC27, RAG2, LRIG3, STARD4, THAP1, RPP25, TRIM27, MYO5A, NARS2, SETX, GNG13, SMYD3, GCNT4, COL11A2, NOX4, UTRN, SPINK7, OR5D18, PHKB, AK4, UGT2B4, TRMT13, SCAMP2, INTS12, BCKDHB, ZNF860, NFS1, KBTBD3, FOLR1, RBM12, ELOVL6, PLCG2, ACD, HIP1, TMEM156, PRKCB, SLC9A5, TEX15, NFAT5, EGF, POU2F3, CHMP2B, EMC4, CEP192, PPM1A, TCF12, PDE11A, FBXO6, FGD4, SLC23A1, BMP2K, CFAP44, ACBD5, PPP2CA, HIRA, AATF, NUSAP1, EXOSC9, ERMN, GAD2, ATP11B, FHIT, NIF3L1, EYS, MAGI2, LARGE1, CD200, H2BC3, OR2B2, CRH, ANO6, TANGO6, SSU72, P4HA1, CCDC142, PIK3C2G, ACKR3, ASB12, OR5V1, GAS2L2, BCAS3, MAF, MAP2, P2RY2, PSME4, MRTFB, MAD2L1BP, SLC12A1, PDGFC, CISD1, ADAM28, RBP2, UPP2, WASHC2C, SLC12A6, FAM135B, ERBB4, TRIM51, NFIL3, NCDN, XPNPEP1, HK2, ZKSCAN8, HAGH, DUS2, NRM, PLEKHA8, CRIP2, CYP3A4, LRFN1, DIAPH3, DCDC2, CKS1B, ST14, LAMA5, GRM1, NTRK2, ZMYND11, CENPB, TMT1B, PDE4DIP, RDM1, SYT1, SPAG4, H2AC17, DOCK3, NMI, RSPH3, POLR1H, FCRL1, SNRPN, CCDC102B, TTBK2, CADM2, CCDC66, CMTM1, ATAD5, BSG, SNRNP40, NFE2L2, MOB1A, IL18BP, IL7, GYPA, FLVCR2, HMGA2, NRG4, LIN54, OR5H14, CCDC63, HAS2, PTPRO, CACNA1B, ALG13, GAS2L3, RNF121, MFAP1, RNF5, ELMO3, SGTB, OR2A14, RYR3, E2F4, PTK2, PTX3, KCNAB3, TERB1, C1QBP, SLC71A1, ARIH1, NUTF2, CALN1, LDHAL6B, DHFR, THAP9, MSH3, MEGF11, NAA35, MTMR8, OTOL1, PARD3B, COPS4, PRXL2C, CTNS, DNAJC16, KHDRBS3, NDUFA13, HIVEP2, PKN3, TRIM52, CFB, PDYN, THAP11, ECT2, CEP95, KRTAP22-2, CDH18, HSD17B12, CTRL, ZNF426, LYN, SMIM3, CHRDL1, NEMP2, FNIP1, SKP1, NMUR2, CHD5, ADNP, PRDM10, APOM, ATP8A2, AGO1, FOXA2, KCNH7, FBXO44, NEGR1, IMPA2, EPB41L2, MTMR10, ZMYM1, APOC2, GPHB5, POTEA, GTSE1, DECR1, SLC45A2, GOLGA7, ATP8B2, UGT2B15, PPP1R12A, SCAND1, TULP3, JCHAIN, AK9, ART3, HIF1A, RNF13, EPHA6, GALNT5, OR4K1, B3GNT9, RCBTB2, ENAM, TIMM21, NKAIN3, PRRC2A, ZP4, WT1, ARFGAP1, UBE2J2, BMP3, OR2L13, SPINT2, NCF2, CYP4A11, ASB3, OR10D3, PPIL3, DRC11, TUNAR, DUT, GALK2, SLC7A6, PNLIP, LMLN, ERAP1, SEC23A, ESR1, AHSP, OR4K5, KCNQ5, NEK11, CEACAM8, ABHD5, NOTCH4, SPSB3, HAUS3, ACSS2, UBQLN2, FHL5, CUL7, DDX5, GMCL1, UTP23, CD226, TRIM15, NEK10, CLEC1B, CENPF, BPNT2, TYRP1, ARL4D, MYLK, PNO1, ANXA7, GAB2, USP15, CLDN17, ORAI1, OR8B2, ARID3B, NUTM2G, DHRS7, MYOZ3, GALC, OR2H1, MAPKAPK5, DNM1L, PPM1D, UTP4, CCNB2, OR11A1, GPC6, RBM43, SCARA5, FAT3, CSNK1G1, KRTAP8-1, GAR1, DBT, OR2M5, VWA8, EPHB6, CHSY3, CASP4, LIPE, TRIP13, LAMA3, FKBP14, NMS, PSG7, PDZRN4, EDAR, PHACTR1, LCN2, PCMTD1, HOXB1, RPP14, ATP1B1, PLXND1, GRID1, CERCAM, TMEM208, NKAIN4, FCGBP, MCF2L2, SLC1A7, LACTB, TRPC5, PLEKHG5, ZNF782, OR2W3, EPB42, GDF9, AMTN, NOG, UBD, ANKS1B, NBPF12, ABL1, AFF4, SCARA3, DET1, UBXN4, MSR1, TMEM116, DNAJC5B, MAPDA, ZNF184, RHOBTB1, AGMO, MYO3A, DUOX1, ADGRG7, TYW1, ZNF780B, CXCL13, SLC22A7, EPM2A, VSIG4, FKBP4, KRTAP20-2, MECOM, CACNA1C, ECSCR, CXCL11, ENOX1, PHOX2B, CDR2, UNC5C, RSRC1, BTLA, ORC2, POGZ, FABP2, HINT1, DST, CENPO, SGCZ, USP38, TPRKB, CSRP3, NTRK1, H2AC14, GATA6, GPHN, NFKBIL1, TK2, INHBB, IRF1, SEMA6A, CAMK4, DDX11, PSMA8, OR8H3, PTPRD, FHOD1, RGS6, GKN2, SUCLG2, LRRC36, RAD18, PYROXD1, CTIF, OR5J2, UBE2E2, MLLT10, NRG3, CEP162, SLC20A1, PLCH1, SPEF2, IFIH1, KAT6B, FAIM, TRIM69, TIMP2, KRTAP19-6, SEMA4F, SORCS1, TNFRSF25, ATAD3A, SNX1, FAP, NUDT13, MSTN, PDE10A, ERC1, ZNF875, LRRC17, GRID2, PIGS, IFT140, AEBP2, DCTN6, DCAF1, CDH5, TRUB2, SPECC1, TRIM65, TACR3, LY6G6D, RETN, BMI1, ANKRD7, MEN1, GYPC, CYB5R4, NCALD, E2F8, PRMT7, LYRM7, ZC4H2, OR2T8, DNAJA1, TRPC4AP, BRD9, CFC1, LRRC40, METTL15, KDM2A, GALNTL6, KCNK10, ESCO2, USP31, ARL5A, INPP1, ATP6V1D, SWAP70, AXIN2, ANO3, SLC35A3, TLR10, XIRP2, ZFAND4, TMEM62, POT1, UBE2Q2, CYP4Z1, RIT2, SLC7A5, MAGOH, OR10P1, ATRNL1, COX5A, LRIG1, IVL, TUBA8, SHF, SET, OR5W2, MRPL46, SIRT1, PRTG, TARP, PRKCA, CPNE1, TERF2, CYTIP, PLEK2, ARPC1B, HOOK3, NRXN3, CIAO2B, IL13, TUBB2B, ABHD6, DNAJC18, OR2H2, ZZEF1, NDUFAF4, OR2L2, COL22A1, PTPN14, SARAF, RXFP3, NR2E3, KRTAP21-3, SMCHD1, NUBP2, UBA2, MCM6

Column: pone.0144155.s002.xlsx-Sheet1-Unnamed_7
Genes (78): RHAG, DEFA1B, ABCA13, PRTN3, HMBS, PRSS57, CTSG, RHD, RETN, H1-3, TARM1, AZU1, HBA2, CAMP, VSTM1, ALAS2, MPO, DEFA1, AHSP, H2AC12, H1-10, NFE2, TSPO2, H1-4, BPI, KLF1, EREG, RGL4, RNASE2, GATA1, SPTA1, RHCE, CEACAM8, ADGRG3, S100A12, H3C2, CEBPE, DEFA3, PF4, HBQ1, DNTT, LY6G6F, RAB44, DEFA4, MMP8, H2BC13, VPREB1, CST7, H2AC16, HBB, FCAR, CCNL1, PGLYRP1, CDT1, GYPB, SLFN14, PRG3, SERPINB10, HBD, MS4A3, HBM, CLEC11A, EPB42, IFIT1B, CXCL8, GFI1B, GYPA, EPX, ELANE, SPNS3, RNASE3, PRAM1, PADI4, HBA1, ANKLE1, MFSD2B, FUT4, PPBP

Column: pone.0144155.s002.xlsx-Sheet1-Unnamed_8
Genes (310): CACNG8, OLIG1, RASL10A, LHX2, ENC1, SLC6A17, PCDHA5, GABRA5, GNG3, MTCL3, SOX11, SLC12A5, BRSK1, SVOP, PNMA2, SLC17A6, CBLN2, CORT, LMTK3, NSF, GPR26, ARNT2, CNKSR2, SPRN, KCNC1, KIF5A, GAD2, MAP2, CACNG3, SLC35F1, PRR18, SLC17A7, DIRAS2, TNR, GRIK3, TAGLN3, MYT1L, SLC4A10, ADCY1, GRIA2, CNIH2, KIF3C, IL1RAPL1, SLIT1, SNCB, MAP1A, NIM1K, SYN1, TMEM278, ST8SIA3, LRRTM4, PCDHGC4, PDYN, C1QL1, RAB3A, FAM181B, CLEC2L, SNAP25, KCNA6, LRRC4B, SH3GL2, HS3ST4, GPM6A, CACNA1E, NEUROD2, KIAA1549L, HS3ST2, KCNV1, GRM3, DRP2, CELF5, VGF, GPR62, SLC32A1, PAQR6, CDH8, CHN1, VWC2L, SMIM17, KCNF1, APLP1, HPCAL4, JPH3, PCDHGA10, FABP7, CSPG5, AMER2, TMOD2, XKR7, BCAN, KIRREL3, GRIN1, CACNG2, GABRA3, CPNE6, TMEM151B, C1QTNF4, NRXN2, CELF4, MOG, FEZF2, TMEM151A, OPALIN, LHFPL4, GABRA2, GPR75, LGI1, ERC2, HTR2A, PCDH8, TUBB2A, DNAJC6, KCNA1, B3GAT1, SCN2A, CABP1, EFR3B, CHRNB2, BEND6, FXYD7, GLRA3, SV2B, SCG3, TMEM59L, ELAVL3, RIPPLY2, RNF103-CHMP3, GFAP, C1QL2, RPRML, MCHR2, NR2E1, BAALC, SEZ6, TRIM9, ERMN, NECAB1, ANKRD34A, GRIN2B, ACBD7, SRRM4, ATP1B2, SV2A, CADM2, SLC1A2, TRIM67, NCAN, MBP, SLITRK1, NALF1, TMEM235, STMN4, MGAT5B, PGM2L1, CEND1, ADGRB3, CREG2, SYP, GNAO1, FAM131B, GAD1, GPR17, PDZD4, CNTN2, KIF1A, STX1B, TMEM132D, CACNG7, NRGN, PRMT8, RLBP1, NRXN1, KCNK12, LRRC4C, MEGF10, CDK5R2, SYT11, LRRTM2, AMPH, SYT3, CMTM5, RIMS3, CTNND2, PTPN5, FRMPD4, ELFN2, TTC9B, GRIN3A, SEPTIN3, ATCAY, GPR137C, SLC1A3, OLFM1, B3GAT2, NETO1, RTN1, MT3, ASIC1, ATP6V1G2, TAFA1, SMIM18, PSD2, KCNN1, LINGO1, RIT2, CNP, AK5, GABRG2, OR14I1, CASKIN1, GDAP1L1, CNTNAP4, SERPINI1, HPCA, VSTM2B, NCDN, SHISA7, SLCO1C1, OLFM3, KCNH1, PEX5L, NPTXR, DSCAM, PMP2, DPF1, DNM1, GPR158, PRKAR1B, GPR37L1, CAMKV, SULT4A1, FGFBP3, HRH3, NRSN1, LY6H, TUBB2B, KCNQ3, FEZ1, ADGRB2, ST18, AMER3, PLP1, MAPK8IP2, ZDHHC22, TBR1, TMEFF1, POU3F2, GABRG1, NAPB, GRM5, NKAIN2, RGR, CYP46A1, STXBP1, MAST1, SLC8A2, SOX8, CPLX1, XKR4, LIX1, BRINP1, GRIA1, APC2, OPCML, DLL3, ASCL1, BTBD17, RAB6B, KCNJ9, P2RY12, SCN3B, C1QL3, PCDHGC5, SLITRK2, ACTL6B, SLC39A12, PRKCG, PACSIN1, GABRD, PCDH9, PCDHGB1, NEUROD6, TPPP, MOBP, SCRT1, GAP43, PLPPR4, GABBR2, OLIG2, HTR2C, DLGAP1, CLVS1, SYT1, GABRA1, KCNC2, ENHO, SLC7A14, GPM6B, RPH3A, NTSR2, MEPE, LHFPL3, SYT5, B4GALNT1, GRIA4, LRTM2, NPTX1, GABRB2, RUNDC3A, HAPLN2
